Paper: PMC11222154
Gene lists read by software from the paper's tables and supplementary files (Rummagene). Names were converted to human gene symbols, whatever the organism studied; row order is not kept.

Column: 41564_2024_1701_MOESM15_ESM.xlsx-ZD038GI_Biotin_MS-Gene_names
Genes (670): ABCD3, ABI1, ABT1, ACIN1, ACTB, ACTC1, ACTL6A, AGAP2, AKAP17A, ALB, ALDOA, ALKBH5, ALYREF, AMMECR1L, AP1M1, AP2A1, AP2B1, AP2M1, AP2S1, AP3S1, ARG1, ARGLU1, ARHGAP19, ARHGEF2, ARL6IP4, ARRB2, ASF1A, ASF1B, ATAD3A, ATP5F1A, ATP5F1B, ATP5F1C, ATP5MF, ATP5PO, AZGP1, BAG2, BANF1, BCAS2, BCLAF1, BLMH, BMP2K, BRD9, BRI3BP, BTF3, BUB3, BUD23, BUD31, BYSL, C11orf98, C1QBP, C1orf174, C1orf35, CAAP1, CACTIN, CAPZA1, CAPZA2, CAPZB, CBX3, CCDC124, CCDC86, CCNK, CCNL1, CCNL2, CCT2, CCT4, CCT8, CD2BP2, CDC20, CDC5L, CDC73, CDK1, CDK11A, CDK12, CDK2, CDK5, CDK7, CDK9, CELF2, CENPO, CENPP, CENPQ, CENPU, CETN2, CETN3, CFAP20, CFAP410, CFL1, CHAF1B, CHERP, CIRSR, CLASP2, CLIP4, CLK3, CMAS, CMSS1, CPNE3, CPSF6, CPSF7, CSNK1A1, CSNK1D, CSTA, CSTF1, CTSG, DARS1, DAXX, DAZAP1, DCD, DDX10, DDX17, DDX39A, DDX3X, DDX41, DDX47, DDX49, DDX5, DDX55, DDX56, DDX6, DEK, DENND2D, DHX15, DHX8, DIMT1, DKC1, DLG3, DNAJA1, DNAJA2, DNAJC9, DNPEP, DNTT, DOCK2, DPM1, DRG1, DSC1, DSG1, DUT, DYNLL1, EEF1A1, EEF1G, EFTUD2, EIF1AY, EIF2B1, EIF2B4, EIF2S1, EIF2S2, EIF2S3, EIF3D, EIF3E, EIF3F, EIF3G, EIF3H, EIF3L, EIF3M, EIF4A1, EIF4A3, EIF5, EIF5A2, EIF6, ELAVL1, ELOC, EMG1, ENO1, EPB41, EPB41L2, EPB41L5, ERH, ERI1, FAM111A, FAM133B, FAM76B, FARSA, FAU, FBXO28, FCF1, FEN1, FIP1L1, FLG2, FRG1, FTSJ3, FYTTD1, GAPDH, GKAP1, GLYR1, GNL3, GPATCH4, GRWD1, GSTP1, GTF2B, GTF2F1, GTF2H1, GTF2H2, GTF2H3, GTF2H4, GTPBP10, GTPBP4, H1-0, H1-10, H1-2, H1-3, H1-4, H1-5, H2AC12, H2AZ1, H2BC12, H2BC13, H3-5, H4C1, HADHB, HBA1, HBS1L, HDGF, HEXIM1, HMGA1, HMGXB4, HNRNPA0, HNRNPA1, HNRNPA2B1, HNRNPA3, HNRNPAB, HNRNPC, HNRNPD, HNRNPDL, HNRNPF, HNRNPH1, HNRNPK, HNRNPL, HNRNPM, HNRNPU, HP1BP3, HPRT1, HRNR, HS2ST1, HSD17B10, HSPA8, HSPA9, HSPD1, IFRD2, IGF2BP1, IGF2BP3, ILF2, IMP3, IMP4, IMPDH2, ING5, ITK, JPH1, JUP, KATNA1, KDM2A, KEAP1, KHDRBS1, KIF2A, KIF2C, KIN, KLF12, KLF13, KLF16, KLHDC4, KNSTRN, KPNA2, KPRP, KRT1, KRT10, KRT14, KRT16, KRT2, KRT5, KRT6A, KRT78, KRT9, LANCL1, LANCL2, LARP1B, LBR, LCK, LCN1, LCP1, LDHA, LDHB, LEF1, LGALS9, LLPH, LOC102724594, LRRC59, LSM3, LSM4, LSM7, LSM8, LUC7L, LUC7L2, LUC7L3, LYAR, MACROH2A1, MAGEA4, MAGOHB, MAGT1, MAP1A, MAP4K4, MEAF6, MED19, MED4, MFAP1, MICU2, MORF4L1, MORF4L2, MPG, MPHOSPH10, MRGBP, MRPL22, MSN, MTMR1, MYL12A, MYL6, NAA40, NACA, NAP1L1, NARS1, NAT10, NGDN, NIFK, NKAP, NKAPD1, NMT1, NOB1, NOM1, NONO, NOP16, NOP53, NOSIP, NPIPB15, NPM1, NSMCE3, NSMCE4A, NSUN2, NSUN5, NTHL1, NUDT21, NUFIP2, NUMB, OCIAD2, OSBPL3, PABPC1, PABPC4, PABPN1, PAK1IP1, PARP1, PARP2, PAXBP1, PCBP1, PCBP2, PCID2, PDCD2L, PDCD7, PELO, PES1, PFN1, PGAM5, PGK1, PHB2, PHF5A, PHF6, PHRF1, PIP, PIP5K1A, PKM, PLEKHA2, PLEKHO1, PLRG1, PNN, PNO1, POC1A, POLDIP3, POLR2C, POLR2H, PPAN, PPIA, PPIE, PPIG, PPIH, PPIL1, PPIL4, PPP1CA, PPP2CB, PPP2R1A, PPP2R2A, PQBP1, PRC1, PRDX2, PRMT1, PRMT5, PRP4K, PRPF19, PRPF3, PRPF31, PRPF38A, PRPF38B, PRPF4, PRPF6, PRPF8, PRPS2, PSD4, PSIP1, PSMC5, PSTPIP1, PTBP1, PTRH1, PUF60, RAB10, RAC2, RACK1, RAE1, RALY, RASGEF1B, RBBP4, RBM17, RBM22, RBM23, RBM25, RBM39, RBM42, RBM8A, RBMX, RBMX2, RBPJ, RCC2, RFC1, RFC2, RFC3, RFC4, RFC5, RIOK1, RIOK2, RIOX2, RNF2, RNPS1, RPL10, RPL10A, RPL11, RPL12, RPL13, RPL13A, RPL14, RPL15, RPL17, RPL18A, RPL19, RPL21, RPL22, RPL22L1, RPL23, RPL23A, RPL24, RPL26, RPL26L1, RPL27, RPL27A, RPL28, RPL29, RPL3, RPL30, RPL31, RPL32, RPL35, RPL36, RPL36A, RPL37A, RPL38, RPL4, RPL5, RPL6, RPL7, RPL7A, RPL7L1, RPL8, RPL9, RPLP0, RPLP2, RPN2, RPP30, RPS10, RPS11, RPS12, RPS13, RPS14, RPS15, RPS15A, RPS16, RPS17, RPS18, RPS19, RPS2, RPS20, RPS21, RPS23, RPS24, RPS25, RPS26, RPS27, RPS28, RPS29, RPS3, RPS3A, RPS4X, RPS5, RPS6, RPS7, RPS8, RPS9, RPSA, RPUSD3, RRP1, RRP7A, RSRC1, RSRC2, RTCB, S100A7, S100A9, SAP18, SAP30BP, SART1, SEC61B, SEH1L, SELENOH, SERBP1, SERPINB12, SERPINB3, SF3A2, SF3A3, SF3B4, SF3B5, SF3B6, SFSWAP, SGPL1, SH2D1A, SIRT7, SKIC8, SLC25A11, SLC25A3, SLC25A5, SLX9, SMAD3, SMARCA2, SMARCD2, SMARCE1, SMNDC1, SMU1, SMYD3, SNIP1, SNRNP200, SNRNP27, SNRNP40, SNRNP70, SNRPA1, SNRPB, SNRPB2, SNRPD1, SNRPD2, SNRPD3, SNRPE, SNRPF, SNU13, SNW1, SNX8, SON, SPOUT1, SREK1, SRP14, SRP9, SRPK1, SRPK2, SRRM1, SRRM2, SRSF1, SRSF10, SRSF11, SRSF2, SRSF3, SRSF4, SRSF5, SRSF6, SRSF7, SRSF8, SRSF9, STAU2, STEEP1, SUB1, SYNCRIP, TAF12, TAF3, TAF6, TAF7, TARDBP, TASP1, TBC1D10B, TBL2, TBP, TCERG1, TCP1, TECR, TEDC1, TFAM, TFB1M, THOC3, THOC6, THOC7, THRAP3, THYN1, TMA16, TMCO1, TMPO, TOE1, TP53RK, TPM4, TRA2A, TRA2B, TRIM27, TRIR, TRMT10A, TRMT10C, TRMT112, TRPT1, TSPYL5, TSR1, TUBA1C, TUBB, TUBB2A, TUBB4A, TUBE1, TUFM, TXN, TXNL4A, TYMS, U2AF1L4, U2AF2, UBE2L5, UHRF1, UPF3B, USP39, UTP14A, UTP18, UTP3, VRK1, WASF1, WASF2, WBP11, WDR12, WDR24, WDR5, WDR77, XRCC6, YAP1, YBX1, YME1L1, YWHAE, YWHAQ, YWHAZ, ZC3H14, ZC3H18, ZCCHC10, ZCCHC17, ZCCHC3, ZCCHC4, ZFP91, ZNF207, ZNF24, ZNF281, ZNF444, ZNF593, ZNF691, ZRANB2

Column: 41564_2024_1701_MOESM15_ESM.xlsx-ZD038GI_Biotin_D_S_MS-Gene_names
Genes (409): ABCF1, ABT1, ACTB, ALB, ALYREF, AP2M1, AP2S1, AP3S1, ARF5, ARGLU1, ARHGEF2, ARL6IP4, ASF1A, ASF1B, ATP5F1C, ATP5MF, ATP5MK, ATP5PD, ATP5PO, BACC1, BAG2, BANF1, BCAS2, BLM, BRI3BP, BRK1, BTF3, BTF3L4, BUB3, BUD31, C11orf98, C19orf53, C1QBP, C1orf174, C1orf35, CALM3, CAPZB, CASP14, CBX3, CBX5, CCDC124, CDC42, CDC5L, CDIPT, CDK1, CDK2, CDK5, CENPP, CENPU, CETN2, CETN3, CFAP20, CFL1, CGGBP1, CHLSN, CHTOP, CMSS1, COPE, CPSF4, CPSF6, CPSF7, CSNK1A1, CSTA, CTSG, DCD, DDX5, DEK, DENR, DHX37, DIMT1, DNAJC9, DOCK2, DPM1, DSG1, DUT, DYNLL1, EEF1A1, EIF1, EIF1AY, EIF2S1, EIF2S2, EIF2S3, EIF3K, EIF5A, EIF6, ELAVL1, ELOB, ELOC, EMG1, ENY2, ERH, EXOSC4, FAM133B, FAM76B, FAU, FIP1L1, FLG2, FRG1, FTSJ3, GAPDH, GLYR1, GRB2, GTF2B, GTF2F1, GTF2H3, H1-0, H1-10, H1-2, H1-3, H1-4, H1-5, H2AC12, H2AC21, H2AZ1, H2BC11, H2BC12, H3-5, H4C1, HDGFL3, HMGA1, HMGN1, HMGN2, HNRNPA0, HNRNPA1, HNRNPA2B1, HNRNPC, HNRNPH1, HNRNPK, HRNR, HSD17B10, IMP3, ING5, KLF16, KNSTRN, KRT1, KRT10, KRT14, KRT2, KRT5, KRT9, LDHA, LDHB, LGALS9, LLPH, LOC102724594, LRRC59, LSM14B, LSM2, LSM3, LSM4, LSM5, LSM7, LSM8, LUC7L, LUC7L2, LUC7L3, LYAR, LYZ, MACF1, MAGOH, MAGOHB, MAGT1, MAP1A, MATR3, MAZ, MCTS1, MEAF6, MED19, MED20, MED30, MGST3, MORF4L2, MRGBP, MRPL22, MRPL40, MRPL47, MRPL9, MRPS2, MRPS23, MT-CO2, MTDH, MYB, MYL12A, MYL6, NAA10, NAA40, NACA, NDUFS8, NOP16, NOSIP, NPM3, NUDT21, PABPN1, PFN1, PGAM2, PGAM5, PHB2, PHF6, PIP, PNO1, POLR2C, POLR2E, POLR2H, POLR2I, PPIH, PPIL1, PPP1CA, PPP2CB, PQBP1, PRDX1, PRDX2, PRP4K, PRPS2, PRR3, PTRH1, PUF60, RAB10, RAC1, RACK1, RAN, RANBP2, RBM17, RBM39, RBM42, RBM8A, RFC5, RIOK2, RNF138, RNPS1, RPL10, RPL11, RPL12, RPL13, RPL13A, RPL14, RPL15, RPL17, RPL18, RPL18A, RPL19, RPL21, RPL22, RPL22L1, RPL23, RPL23A, RPL24, RPL26, RPL27, RPL27A, RPL28, RPL30, RPL31, RPL32, RPL35, RPL35A, RPL36, RPL36A, RPL37, RPL37A, RPL38, RPL39, RPL6, RPL7, RPL7A, RPL7L1, RPL8, RPL9, RPLP0, RPLP1, RPLP2, RPS10, RPS11, RPS12, RPS13, RPS14, RPS15, RPS15A, RPS16, RPS17, RPS18, RPS19, RPS2, RPS20, RPS21, RPS23, RPS24, RPS25, RPS26, RPS27, RPS28, RPS29, RPS3, RPS3A, RPS4X, RPS4Y2, RPS5, RPS6, RPS7, RPS8, RPS9, RPSA, RPUSD3, RRP36, RSRC1, RTRAF, S100A7, S100A8, S100A9, SAP18, SARNP, SART1, SELENOH, SERBP1, SF3B5, SF3B6, SH2D1A, SIX6, SKA1, SKP1, SLC25A1, SLC25A10, SLC25A11, SLC25A3, SLC25A5, SLC25A6, SLX9, SMARCA2, SMNDC1, SNRNP200, SNRNP27, SNRNP35, SNRNP40, SNRPA, SNRPA1, SNRPB, SNRPB2, SNRPD1, SNRPD2, SNRPD3, SNRPE, SNRPF, SNU13, SON, SP9, SRP14, SRP9, SRPK1, SRPK2, SRRM1, SRRM2, SRSF1, SRSF10, SRSF11, SRSF2, SRSF3, SRSF4, SRSF5, SRSF6, SRSF7, SRSF9, STEEP1, SUB1, SYF2, SYNJ1, TAF9B, TCEANC2, TCF7, TCOF1, TECR, TFAM, THOC6, THOC7, THRAP3, THYN1, TMA16, TMCO1, TMEM160, TMEM33, TP53RK, TRA2A, TRA2B, TRMT112, TRPT1, TSPYL5, TSR1, TSR2, TTC12, TUBA1C, TUBB, TXN, TXNL4A, UBC, UQCR10, USP39, UTP23, WASF1, WBP11, WDR24, YWHAE, YWHAH, YWHAQ, YWHAZ, ZC3H4, ZCCHC10, ZCCHC17, ZG16B, ZNF207, ZNF22, ZNF593

Column: 41564_2024_1701_MOESM15_ESM.xlsx-ZD038GI_Biotin_L_S_MS-Gene_names
Genes (511): ABCF1, ABI1, ABRACL, ABT1, ACTB, ALB, ALYREF, AMMECR1L, ANAPC10, ANXA1, AP2S1, AP3S1, APEX1, APOA1, ARF3, ARG1, ARGLU1, ARHGDIA, ARHGDIB, ARHGEF2, ARL6IP4, ARPC4, ASF1A, ASF1B, ATP5F1C, ATP5MF, ATP5MG, ATP5MK, ATP5PO, AZGP1, BAG2, BANF1, BCAS2, BIRC5, BMP2K, BOLA2, BPIFA1, BRI3BP, BRK1, BTF3, BUB3, BUD23, BUD31, C11orf98, C1QBP, C1orf174, C1orf35, CACTIN, CALM3, CALML5, CAPZA1, CAPZA2, CAPZB, CASP14, CBFB, CBX3, CBX5, CCDC124, CCDC174, CCNT1, CDC42, CDC5L, CDK1, CDK11A, CDK12, CDK2, CDK5, CDSN, CENPO, CENPP, CENPQ, CENPU, CETN2, CETN3, CFAP20, CFL1, CGGBP1, CHTOP, CIRBP, CLASP2, CNOT9, COPE, CPSF4, CPSF6, CPSF7, CSNK1A1, CSTA, CTSG, CYRIB, DAXX, DAZAP1, DCD, DCTN5, DDX23, DDX5, DEK, DENR, DHX37, DIMT1, DNAJC9, DPM1, DSC1, DSG1, DSP, DUT, DYNLL1, EEF1A1, EEF1E1, EIF1, EIF1AY, EIF2S1, EIF2S2, EIF2S3, EIF4H, EIF5A2, EIF6, ELAVL1, ELOC, EMG1, ENY2, EPB41, ERH, FAM133B, FAM76B, FAU, FBL, FCF1, FIP1L1, FLG, FLG2, FRG1, FTSJ3, FYTTD1, GAPDH, GATAD2A, GGCT, GLYR1, GNL3, GRAP, GRB2, GSDMA, GSTO1, GSTP1, GTF2B, GTF2E1, GTF2F1, GTF2H1, GTF2H3, GTPBP4, H1-0, H1-10, H1-2, H1-4, H1-5, H2AC12, H2AC21, H2AZ1, H2BC12, H3-3A, H4C1, HMGA1, HMGB1, HMGN1, HNRNPA0, HNRNPA1, HNRNPA2B1, HNRNPA3, HNRNPC, HNRNPH1, HNRNPK, HRNR, HSD17B10, ILF2, IMP3, IMP4, ING5, JUP, KHDRBS1, KIF2A, KLF16, KLF9, KNSTRN, KPRP, KRT1, KRT10, KRT14, KRT16, KRT2, KRT5, KRT6A, KRT6C, KRT9, LCN1, LDHA, LDHB, LGALS9, LLPH, LOC102724594, LRRC59, LSM14B, LSM2, LSM3, LSM4, LSM5, LSM7, LSM8, LUC7L, LUC7L2, LUC7L3, LYAR, LYZ, MACF1, MAGEF1, MAGOH, MAGOHB, MAGT1, MAP1A, MAP4K4, MAZ, MDH2, MEAF6, MED20, MED28, MGST3, MIF, MRGBP, MRPL16, MRPL22, MRPL46, MRPS12, MRPS34, MRPS7, MTDH, MYB, MYL12A, MYL6, NAA10, NAA40, NACA, NCBP2L, NCCRP1, NDUFS8, NGDN, NIFK, NKAP, NKAPD1, NOP16, NOSIP, NPM3, NRDE2, NSMCE2, NSUN5, NTPCR, NUDT21, NUFIP2, NUMB, PABPC1, PABPN1, PARK7, PCBP2, PFN1, PGAM1, PGAM5, PHB2, PHF5A, PHF6, PIP, PLEKHA2, PLEKHJ1, PLRG1, PNN, PNO1, PNP, POLR1D, POLR2C, POLR2H, PPIA, PPIG, PPIH, PPP1CC, PPP2CB, PQBP1, PRDX1, PRDX2, PRDX3, PRDX5, PRP4K, PRPF6, PRPF8, PRPS2, PRR11, PSMA2, PSMA4, PSMA5, PSMA6, PTBP1, PTMA, PTRH1, PUF60, RAB35, RAC1, RACK1, RALY, RAN, RANBP1, RANBP2, RBM17, RBM39, RBM42, RBM8A, RBMXL1, RFC4, RFC5, RIOK1, RIOK2, RNASEH2C, RNF138, RNPS1, RPL10, RPL10A, RPL11, RPL12, RPL13, RPL13A, RPL15, RPL17, RPL18, RPL18A, RPL19, RPL21, RPL22, RPL22L1, RPL23, RPL23A, RPL24, RPL26, RPL27, RPL27A, RPL28, RPL30, RPL31, RPL32, RPL34, RPL35, RPL35A, RPL36, RPL36A, RPL37, RPL37A, RPL38, RPL5, RPL6, RPL7, RPL7A, RPL7L1, RPL8, RPL9, RPLP0, RPLP1, RPLP2, RPS10, RPS11, RPS12, RPS13, RPS14, RPS15, RPS15A, RPS16, RPS17, RPS18, RPS19, RPS2, RPS20, RPS21, RPS23, RPS24, RPS25, RPS26, RPS27, RPS28, RPS29, RPS3, RPS3A, RPS4X, RPS4Y1, RPS5, RPS6, RPS7, RPS8, RPS9, RPSA, RPUSD3, RRP36, RSRC1, RTRAF, S100A7, S100A8, S100A9, SAP18, SAP30BP, SART1, SBSN, SEC61B, SEH1L, SELENOH, SERBP1, SERPINB3, SF3B3, SF3B5, SF3B6, SH2D1A, SHFL, SIX6, SKA2, SKIC8, SLC25A10, SLC25A11, SLC25A3, SLC25A5, SLC25A6, SLX9, SMNDC1, SNRNP200, SNRNP27, SNRNP35, SNRNP40, SNRPA, SNRPA1, SNRPB, SNRPB2, SNRPD1, SNRPD2, SNRPD3, SNRPE, SNRPF, SNU13, SON, SREK1, SRP14, SRP9, SRPK1, SRPK2, SRPRB, SRRM1, SRRM2, SRSF1, SRSF10, SRSF11, SRSF2, SRSF3, SRSF5, SRSF6, SRSF7, SRSF9, SSBP1, SSR4, STEEP1, STMN1, SUB1, TAF12, TAF9B, TASP1, TBP, TCEANC2, TCF7, TCOF1, TECR, TFAM, THOC6, THOC7, THRAP3, THYN1, TMA16, TMCO1, TMED10, TMEM33, TOMM22, TP53RK, TPI1, TPM4, TRA2A, TRA2B, TRIR, TRMT112, TSR1, TUBA1C, TUBB, TUFM, TXN, TXNL4A, TYW3, U2AF2, UBC, UBE2S, UQCR10, UTP14A, UTP18, WBP11, WDR5, YAP1, YWHAE, YWHAG, YWHAQ, YWHAZ, ZC3H18, ZC3H4, ZCCHC17, ZKSCAN1, ZNF207, ZNF445, ZNF593
